Paper: PMC9162324
Source: Rummagene, which extracts columns of genes from supplementary tables. Genes are given as human symbols even where the study used another organism, and not in the table's order.

Column: pbio.3001645.s002.xlsx-Counts-HGNC
Caption: least 1 population comparison. Eighteen of these were nominally significant at p < 0.1 (**S2 Data**)  Individual genes for which Z > 1, for each of the population comparisons.(XLSX)  Click here for additional data file
Genes (495): TNN, TACC2, PCDH15, TRPM5, IGLL5, NLRC3, ADGRF4, OR2T27, PERM1, HLA-DPA1, TACC3, MYO7B, FAT3, DHRS4L2, LRRFIP1, OR6K6, MROH6, ARAP3, HYDIN, ITIH4, CCDC66, ZNF208, MUC17, DMBT1, LTBP4, IQSEC3, CENPF, NEFH, C1orf167, DNAH11, ENG, CDAN1, CNOT12, TXNDC2, DNAH14, SCNN1D, PARP4, PRG4, MAST4, MICALL2, ZNF598, ZFYVE26, HLA-A, PRAMEF10, OGFR, PRODH, ATAD3C, PASK, GOLGA6L2, FRMPD1, KIF16B, CMYA5, MYH8, CELSR1, EPHA10, ADAMTS18, UNKL, CEL, NUP153, ANKRD36C, GRIN3A, GLI3, BLTP1, PCDHB14, PALD1, VWF, H6PD, GP6, EPG5, SPATA31A6, NPHP4, MUC2, VWA5B2, IGF2R, SSTR5, OTOGL, PDIA2, MROH5, C10orf71, AFF1, DHX34, PPL, MAPT, ROS1, SLFN13, GLI2, NLRC5, ABCA13, VPS13C, BDP1, MTTP, PRX, CELSR2, ZNF469, PAPLN, TTLL12, UMODL1, MDN1, SLC26A9, DIP2A, FBN2, DNAH12, HIVEP1, IGFN1, TTYH2, KRTAP10-10, COL4A4, IQCN, TCOF1, SCN9A, HERC2, DST, MYH13, ALPK2, MUC20, CFAP54, AKAP12, PLCG2, HLA-B, KRT76, LILRB2, PKD1L2, SPTBN5, CYP2D6, PDGFRB, LMTK2, ANKRD11, NLRP1, SETD1B, SLC12A7, PRRC2B, BCAM, MDC1, ZNF217, CFAP46, EYS, KATNIP, PRR14L, USP36, AHNAK, LRIG1, TTC3, KRTAP10-3, RNF213, LRP4, STARD9, LONP1, SNX19, MUC16, MUC19, MROH7, EVPL, IGHMBP2, ASPM, HGFAC, USP35, PCDHB15, DNAH5, TCHH, FAM186A, PLCB3, ATP13A1, PTPRN2, ZNF83, TBC1D2, MYBPC3, TNXB, CDON, SPATA31E1, PRAM1, ANKRD36, PLPPR3, PLEKHG4B, PCDHB11, TRPA1, ZFYVE28, KRTAP10-1, SFI1, TULP4, APC2, ATM, EXD3, CDHR2, FASN, URB1, COL9A3, DISP3, MICAL2, ZNF626, TAS1R2, ODAD1, ATP10A, NWD1, TANC1, ASB18, ZNF224, FMN1, PLEKHH2, MYO16, DNAH7, NID2, NLRP6, MKI67, ELP1, CAND2, TMEM132B, FAM90A26, CPZ, PTCHD3, DLEC1, TTLL3, DOCK6, FLT4, CNTNAP3B, DEPDC5, AXIN1, PER3, ADAMTSL1, TDRD9, AGRN, CELA3B, HAUS6, OR10G9, CPAMD8, AKAP6, HELB, HEATR1, SPEG, AKAP3, GREB1, KANK1, KMT2B, LRWD1, SYNM, ADAMTS2, UNC79, POTEI, GRIN3B, DOT1L, FCGBP, DOCK8, NACAD, XIRP2, CHD6, ST14, MACF1, MUC5B, KDM6B, NLRP11, SIPA1L3, ERAP2, TELO2, PKHD1L1, NSD1, COL6A1, GOLGA3, MYOM3, PITRM1, NLRP4, SIGLEC12, IL17RC, RGS3, VWDE, HMCN1, PSG8, WFS1, CR1, ENPP7, USP31, SELENOO, WNK1, SIGLEC10, KRTAP10-4, RIN2, ADAMTS17, KNDC1, MUC4, NPIPB11, POTEF, ANKRD30A, XIRP1, AKAP13, NID1, NEB, SNED1, PLXNA4, MYBBP1A, PRRC2A, CFAP44, PLXNB2, RIN3, WDFY4, CSMD2, SRMS, ATAD3B, RGS12, HEG1, ZAN, COL6A6, NAV2, TNS1, ATG2A, CACNA1S, PLB1, TMPRSS9, ATP8B3, TRPV4, FLG2, USH2A, PCNT, APOBR, PPP1R15A, ANKRD24, MTCL1, ALMS1, PTX4, CARD10, PPP1R26, ARHGEF28, BRD2, CRELD2, NUP210, PRAMEF2, KMT2C, BCR, CEP192, PSG9, FKBP15, SIGLEC5, RP1L1, NYNRIN, LILRB1, MUC12, CACNA1A, TPRX1, OSBPL5, PCSK5, PCDHB13, OTOG, PCLO, C4orf50, ITSN2, CLCNKA, MYO9B, TG, TRIOBP, CAMTA1, ALPP, SALL3, TRPM8, PLEKHG5, ADAMTS14, RESF1, HDAC10, IVL, LILRA6, ITPRID1, ANPEP, PCDHGA7, TTBK1, CYP2F1, C6orf15, PHRF1, PCNX2, MATN2, NOTCH1, FLG, KIAA1549, TUBGCP6, ZNF778, FER1L6, SYNE2, ADAMTS16, LY75-CD302, NOTCH3, LAMC3, LILRB3, COL14A1, PLEKHG1, GAA, PDCD11, ADCY9, FANCA, HERC6, ADAMTSL3, PIKFYVE, TSPOAP1, ATXN1, CROCC, MROH2B, ALPK3, DDX11, ARVCF, NPHS1, TPCN2, CAPN15, ZFPM1, MYO18B, ABCA4, RGPD4, BTNL2, KDM4C, SCRIB, PCDHB8, MDGA1, SLC9C1, IL4R, NUTM2G, FSIP2, HIVEP2, AKNA, WDR27, CEP295, MEGF6, CYP2A7, MOV10L1, KIR2DL1, ERCC6, AP5Z1, PABPC3, HERC1, SNAPC4, CACNA1H, MYO15A, PLXNA2, RECQL4, LILRA4, COL6A5, FREM2, AK9, ADAMTS7, IQCE, PCDHB10, CTBP2, FBN3, PCDHB7, DNHD1, NFASC, PPP6R2, COL6A2, NRAP, CACNA1I, SVEP1, SYNJ2, ADGRA1, TLN2, KRTAP10-6, MUC22, RADIL, SPATA31D1, PTPRQ, ACACB, CIROZ, LRBA, NLRP5, COBL, PTPRH, GOLGA8S, ERAP1, NIN, GPLD1, CPSF1, WDR90, INCENP, ATAD3A, MUC6, DUOX1, MYLK, HRC, USP17L2, MYO5A, OBSL1, RTEL1, SLIT3, KRT74, MUC21, PEG3, ABCC12, GRM6, DNAH2, TRANK1, APOB, CSPG4, CROCC2, CCDC27, RBM19, MROH2A, KANK3, TOGARAM2, CASZ1, TIMELESS, LMTK1, MICAL3, TAP1, CEP131

Column: pbio.3001645.s002.xlsx-AFR_nonAFR-gene
Genes (207): PTCHD3, EVPL, CEP192, ERCC6, PDCD11, TANC1, TPCN2, SLFN13, MEGF6, LOC400499, MDGA1, MYH8, VWA5B2, ADAMTS17, NPHP4, ABCA13, USP31, GOLGA3, PRAM1, TNN, SNX19, VPS13C, WDFY4, ST14, MYO16, MYO9B, SPATA31D1, MKI67, RECQL4, CEL, XIRP1, OTOG, TNS1, GPLD1, MUC12, DIP2A, CNOT12, ADAMTS14, IGFN1, PASK, ASB18, EYS, ATAD3C, TCHH, SYNJ2, OSBPL5, CDAN1, KRT76, HEATR1, PEG3, PLXNA4, WFS1, PSG9, AFF1, DOCK8, ZAN, DUOX1, DEPDC5, ITSN2, PLEKHG1, PTX4, NPHS1, NLRC5, SPEG, DNAH11, TRPM5, EPHA10, KDM6B, ADCY9, RBM19, PTPRQ, MUC4, ZNF217, CSPG4, ALPK2, MYO7B, PDIA2, PSG8, MDN1, CACNA1I, FSIP2, RP1L1, DNAH12, CASZ1, NLRP11, LRP4, IGLL5, DOT1L, MUC20, NAV2, PCDHGA7, PLXNB2, ATG2A, COL6A2, CACNA1S, PTPRN2, AKAP12, SYNM, APOBR, MAST4, TLN2, NOTCH3, TSPOAP1, FANCA, FLG, EXD3, LILRB1, ANPEP, PLCB3, MUC22, GREB1, DNAH14, MICAL3, MYH13, AKAP13, ENG, CELSR1, ATP13A1, CACNA1H, BLTP1, TXNDC2, TRPA1, ZNF469, SIGLEC10, HERC1, KRTAP10-10, NLRC3, CDHR2, FBN2, COL6A6, MAPT, ABCA4, IGF2R, TELO2, CELSR2, ENPP7, CEP131, FAM186A, NOTCH1, GRIN3A, HRC, FLT4, CR1, KRTAP10-6, CLCNKA, OTOGL, SETD1B, HERC6, USP17L2, SYNE2, RADIL, RIN3, PKD1L2, LRWD1, ASPM, CMYA5, CTBP2, PCDHB13, UNKL, SLC26A9, PKHD1L1, CFAP46, ZNF208, ACACB, ANKRD36, NUTM2G, DHX34, XIRP2, PRX, PHRF1, COL6A1, SNAPC4, PLPPR3, CARD10, CYP2A7, ZFYVE28, OR2T27, LILRA4, TRIOBP, INCENP, PCDHB10, DNAH5, ODAD1, AGRN, KIR2DL1, LONP1, PARP4, HIVEP1, CAMTA1, HAUS6, ADAMTSL1, PLEKHG5, KANK3, NACAD, TTYH2, WDR90, C10orf71, ATAD3A, PABPC3, SPTBN5, WDR27, ALMS1, RGS12, CPSF1, PCNX2, USP35, CYP2D6

Column: pbio.3001645.s002.xlsx-AFR_nonAFR-HGNC
Genes (207): GRIN3A, CSPG4, DNAH14, PCDHB10, TXNDC2, SYNM, CAMTA1, WDR27, TRPM5, KANK3, RGS12, ATP13A1, CDAN1, USP35, OTOG, PSG9, MUC20, PARP4, PLXNB2, SNX19, HAUS6, SLFN13, WDFY4, PCDHGA7, PLCB3, RP1L1, MKI67, NPHP4, PDIA2, CACNA1S, WDR90, MYH13, UNKL, FLT4, RBM19, MUC12, VWA5B2, AKAP13, TCHH, DEPDC5, TNS1, ADAMTS17, COL6A1, NAV2, CR1, PLXNA4, USP17L2, NUTM2G, ODAD1, FSIP2, SYNE2, CFAP46, CYP2D6, USP31, XIRP2, CNOT12, RECQL4, TRIOBP, PTPRQ, OTOGL, IGF2R, DIP2A, RADIL, MDN1, NOTCH3, ANPEP, CEP131, NPHS1, CACNA1H, KDM6B, PCNX2, APOBR, GPLD1, ADAMTSL1, DHX34, HEATR1, PKD1L2, CMYA5, ACACB, SLC26A9, DOCK8, ATAD3A, ANKRD36, MAST4, ALMS1, CYP2A7, BLTP1, PLEKHG5, MYO9B, ASPM, FAM186A, MYO7B, AFF1, DNAH5, HRC, PRX, LRP4, AGRN, ABCA4, EPHA10, SPEG, LILRB1, NOTCH1, IGFN1, AKAP12, PHRF1, CEP192, ASB18, CELSR1, CLCNKA, PKHD1L1, PDCD11, COL6A6, NACAD, PABPC3, MDGA1, ZAN, EYS, PLEKHG1, MUC4, ENG, TELO2, NLRP11, ALPK2, TSPOAP1, MYO16, HERC1, DOT1L, OSBPL5, TLN2, ENPP7, ATG2A, KIR2DL1, EXD3, XIRP1, TNN, GREB1, SNAPC4, PLPPR3, TPCN2, PTCHD3, KRTAP10-10, INCENP, DUOX1, CTBP2, ZNF217, WFS1, CDHR2, DNAH12, CELSR2, KRTAP10-6, CASZ1, FLG, PTX4, SIGLEC10, MYH8, TTYH2, FANCA, DNAH11, IGLL5, MAPT, PCDHB13, GOLGA3, TANC1, TRPA1, MICAL3, VPS13C, CACNA1I, ST14, SPTBN5, CEL, MUC22, ADCY9, ITSN2, OR2T27, PTPRN2, HIVEP1, ADAMTS14, RIN3, ERCC6, PSG8, ABCA13, NLRC3, NLRC5, SPATA31D1, PRAM1, SETD1B, PRRC2B, SYNJ2, PASK, ZNF469, C10orf71, LRWD1, CPSF1, COL6A2, FBN2, HERC6, ZFYVE28, ZNF208, MEGF6, LILRA4, CARD10, LONP1, ATAD3C, EVPL, KRT76, PEG3

Column: pbio.3001645.s002.xlsx-nonAFR_AFR-gene; pbio.3001645.s002.xlsx-nonAFR_AFR-HGNC
Genes (108): MKI67, DHX34, FAM90A26, IGF2R, ATM, C6orf15, CR1, PSG8, ADAMTS7, ARHGEF28, PAPLN, PTPRN2, KRTAP10-10, CEP192, TMEM132B, DNAH14, CACNA1H, PKHD1L1, NPHS1, FLG, NLRC3, ALPK2, MUC4, AKAP13, LILRA4, KRTAP10-4, FRMPD1, LILRA6, MYO15A, ALPP, PLEKHG1, AGRN, ASPM, TAP1, WDFY4, PDIA2, USP17L2, GREB1, VWDE, HIVEP1, PRR14L, IGLL5, EXD3, NPHP4, TNS1, DHRS4L2, PLCB3, GOLGA8S, RGPD4, C10orf71, MICAL2, CACNA1I, ATP13A1, SPEG, ZNF469, MUC19, CLCNKA, HLA-A, PALD1, PCDHB14, RP1L1, HLA-DPA1, FANCA, PCNT, PCDHB7, SPTBN5, MROH2B, SVEP1, OR6K6, ABCC12, PTX4, NPIPB11, ANKRD11, SPATA31E1, TANC1, SYNM, ADAMTS17, PCNX2, PLXNA4, PLPPR3, ZAN, MYO9B, PRODH, IVL, ZNF83, PLXNA2, MTCL1, ZNF208, PRAMEF10, ACACB, CDON, PKD1L2, NOTCH1, MDN1, DOT1L, IQSEC3, SLC26A9, SYNE2, TCHH, CMYA5, BTNL2, KRT76, IGFN1, SLC12A7, DEPDC5, ATXN1, C1orf167, CTBP2

Column: pbio.3001645.s002.xlsx-AFR_EAS-gene
Genes (60): SPTBN5, LY75-CD302, GRIN3B, HLA-B, CRELD2, MKI67, DISP3, CNTNAP3B, MYOM3, ATAD3A, CACNA1I, KRTAP10-3, TXNDC2, SPEG, WDR90, CELSR1, AGRN, CENPF, NLRC5, MUC12, MUC22, LILRB2, DST, KRTAP10-6, MUC2, SYNE2, PKD1L2, FSIP2, LOC400499, MUC19, RP1L1, ZAN, KIF16B, ALMS1, ZNF83, TG, CYP2F1, OTOG, PPL, SSTR5, MAPT, PRRC2A, COL6A2, DNAH14, SIPA1L3, ANKRD36, NACAD, WDFY4, HERC1, ACACB, ZFYVE28, MUC4, C1orf167, EYS, COL6A1, PTPRN2, HERC2, MEGF6, ADAMTS14, PTPRQ

Column: pbio.3001645.s002.xlsx-AFR_EAS-HGNC
Genes (59): WDFY4, MKI67, CELSR1, MUC19, CNTNAP3B, PKD1L2, KRTAP10-3, ADAMTS14, NACAD, MUC12, MAPT, MYOM3, ALMS1, DISP3, HERC2, PRRC2A, ANKRD36, CRELD2, ZFYVE28, ZAN, SIPA1L3, MUC22, SYNE2, PTPRN2, OTOG, ACACB, CACNA1I, DNAH14, MEGF6, SPTBN5, MUC4, KIF16B, AGRN, NLRC5, TG, EYS, DST, ZNF83, PTPRQ, CYP2F1, RP1L1, FSIP2, WDR90, CENPF, C1orf167, COL6A1, HLA-B, HERC1, MUC2, PPL, TXNDC2, SSTR5, ATAD3A, KRTAP10-6, LY75-CD302, SPEG, LILRB2, GRIN3B, COL6A2

Column: pbio.3001645.s002.xlsx-EAS_AFR-gene; pbio.3001645.s002.xlsx-EAS_AFR-HGNC
Genes (38): POTEI, TRPA1, MYO18B, CDON, MYLK, DISP3, GP6, WDFY4, KANK1, PCDHB11, ANKRD36, LILRB2, MEGF6, ZNF778, SPTBN5, MUC4, MKI67, KRTAP10-1, HYDIN, MUC19, FLG, ATXN1, ZAN, UMODL1, PKD1L2, NLRC5, MROH2B, CAND2, RP1L1, PRODH, SPEG, SVEP1, IGHMBP2, C1orf167, ANKRD11, FSIP2, SYNE2, NLRP1

Column: pbio.3001645.s002.xlsx-AFR_EUR-gene
Genes (140): SALL3, MTTP, KDM6B, ZNF83, TLN2, PLXNA2, MUC22, KDM4C, CHD6, TXNDC2, MUC6, EVPL, RECQL4, RIN3, PRRC2A, CENPF, OTOG, DNHD1, MYO16, DNAH14, EXD3, NLRC3, CCDC66, IL4R, PLXNB2, PCNX2, PTX4, MYH8, PABPC3, ALMS1, PCDHB13, SFI1, LMTK2, COL6A6, CACNA1I, AKAP12, ARVCF, ABCA4, PARP4, BDP1, CNOT12, RBM19, TPRX1, XIRP1, ST14, ZNF224, TCOF1, HRC, TUBGCP6, TSPOAP1, ARAP3, IGLL5, MYO5A, ZFYVE28, COL6A2, SSTR5, OR10G9, WDFY4, MUC4, SELENOO, SCNN1D, FAM186A, PER3, ATAD3A, PKD1L2, MEGF6, PTCHD3, IQCE, TRPV4, CMYA5, RTEL1, VWA5B2, MKI67, MUC12, MROH6, RIN2, RESF1, MAPT, LRP4, OTOGL, PTPRH, LOC400499, GREB1, OBSL1, FAT3, AGRN, TPCN2, LMTK1, MYOM3, FLG, PCDHGA7, CLCNKA, RP1L1, MROH5, DEPDC5, SYNE2, XIRP2, MAST4, KATNIP, HERC1, LRIG1, ZAN, RADIL, NACAD, HLA-B, ADAMTS14, AKNA, GPLD1, KRT74, MUC20, C1orf167, ATP10A, COL6A1, MROH7, C10orf71, FSIP2, PLXNA4, PCDHB15, SPTBN5, MUC2, GP6, PTPRQ, DST, CACNA1S, HEATR1, APOB, ANPEP, SPEG, IQCN, HIVEP1, TRIOBP, MUC19, ATG2A, GRIN3A, MYBBP1A, TTC3, TTBK1, DDX11, WDR27, CDHR2

Column: pbio.3001645.s002.xlsx-AFR_EUR-HGNC
Genes (139): RESF1, OR10G9, CMYA5, TCOF1, RIN3, ATG2A, XIRP2, PLXNB2, ATP10A, OBSL1, RP1L1, ALMS1, CACNA1S, CDHR2, DNHD1, SSTR5, PKD1L2, MYBBP1A, MYO5A, SPEG, VWA5B2, DDX11, MUC6, ATAD3A, MTTP, AGRN, WDR27, DNAH14, ZNF83, LRIG1, WDFY4, TRPV4, TPRX1, HIVEP1, MUC4, PARP4, PCDHB13, MROH6, SELENOO, GREB1, MYH8, C1orf167, LMTK1, TPCN2, MAPT, OTOGL, TRIOBP, CHD6, FAT3, NACAD, FSIP2, MUC20, PTPRQ, TTBK1, ZAN, ABCA4, KDM4C, MROH5, CCDC66, MEGF6, MUC2, HRC, HERC1, APOB, HEATR1, MUC19, TSPOAP1, ARAP3, SALL3, MYOM3, LRP4, IQCE, OTOG, SYNE2, KRT74, KDM6B, CLCNKA, PCDHB15, SPTBN5, COL6A6, IL4R, ST14, CACNA1I, AKNA, PLXNA4, RBM19, PTX4, RECQL4, CNOT12, DEPDC5, ARVCF, PTCHD3, PABPC3, EXD3, XIRP1, HLA-B, SCNN1D, ANPEP, PRRC2A, GPLD1, ZFYVE28, DST, MUC12, TTC3, EVPL, GRIN3A, ZNF224, PTPRH, TLN2, LMTK2, RTEL1, NLRC3, BDP1, RIN2, AKAP12, MAST4, PCDHGA7, MYO16, SFI1, FLG, MKI67, COL6A2, KATNIP, TUBGCP6, CENPF, IQCN, C10orf71, MROH7, PCNX2, MUC22, TXNDC2, IGLL5, GP6, RADIL, PER3, PLXNA2, FAM186A, COL6A1, ADAMTS14

Column: pbio.3001645.s002.xlsx-EUR_AFR-gene
Genes (88): MROH7, LILRB2, IGFN1, FLG, CMYA5, RTEL1, ATP8B3, MTCL1, CDAN1, PLXNA2, ADAMTS14, ALPK2, DNHD1, PAPLN, AKAP13, CACNA1I, GREB1, C1orf167, PARP4, PKD1L2, COL6A6, WDR27, ALMS1, CFAP44, ATAD3B, EYS, GRIN3B, ZFYVE28, SPTBN5, EXD3, PTPRQ, NPHP4, PCDHB14, SLC9C1, PCNX2, LTBP4, KMT2C, TOGARAM2, LMTK1, COL6A5, IQCE, RNF213, BDP1, GAA, CLCNKA, MUC4, NLRC3, SELENOO, SALL3, LRP4, SVEP1, DNAH14, ZAN, APOB, CENPF, HELB, DLEC1, MYOM3, RGPD4, ATAD3A, CCDC66, PRG4, TTC3, TUBGCP6, RP1L1, KIAA1549, PERM1, OTOG, PALD1, NLRP6, RGS12, PITRM1, XIRP2, PCDHB15, SCN9A, TCOF1, TIMELESS, MYO15A, SCNN1D, CCDC27, PCDHB13, UMODL1, PCDHB7, SPATA31E1, LILRB1, PCDHGA7, MUC22, CDHR2

Column: pbio.3001645.s002.xlsx-EUR_AFR-HGNC
Genes (89): ALPK2, IGFN1, OTOG, ZAN, CFAP44, RP1L1, AKAP13, TTC3, MUC4, PITRM1, SCNN1D, PAPLN, GREB1, XIRP2, SLC9C1, RNF213, LRP4, RGS12, NPHP4, DNAH14, SELENOO, GRIN3B, SPATA31E1, BDP1, ADAMTS14, PCDHB13, HELB, APOB, ALMS1, ATP8B3, CENPF, KMT2C, CDAN1, FLG, EXD3, CMYA5, TIMELESS, PKD1L2, MROH7, NLRP6, TUBGCP6, NLRC3, PCDHB15, WDR27, PALD1, UMODL1, COL6A5, LMTK1, LILRB2, CDHR2, KIAA1549, EYS, PTPRQ, SCN9A, ATAD3B, C1orf167, TCOF1, PLXNA2, PCNX2, RGPD4, CACNA1I, CCDC66, DNHD1, ATAD3A, CLCNKA, SIGLEC5, LTBP4, COL6A6, TOGARAM2, MTCL1, SVEP1, SPTBN5, GAA, PRG4, MUC22, SALL3, PCDHB14, MYO15A, MYOM3, IQCE, LILRB1, PCDHGA7, PERM1, PCDHB7, CCDC27, RTEL1, DLEC1, ZFYVE28, PARP4

Column: pbio.3001645.s002.xlsx-AFR_SAS-gene
Genes (88): FAM186A, MYOM3, CNOT12, TNN, MKI67, USP36, SYNE2, FBN2, USP17L2, ABCA13, ALMS1, ZNF217, NSD1, C1orf167, UMODL1, ADAMTS17, HEATR1, CPZ, MAST4, USH2A, MUC4, MAPT, GOLGA3, TPCN2, TRANK1, CRELD2, KMT2B, SIGLEC10, ZNF83, PTPRQ, OR10G9, KRTAP10-1, PCSK5, NACAD, SIPA1L3, CELSR1, KDM6B, LRRFIP1, EXD3, MUC21, CENPF, NWD1, APC2, ADGRF4, SPATA31E1, ATP10A, MUC12, COL6A2, GP6, DEPDC5, KRTAP10-10, MUC20, PARP4, MUC22, ADCY9, CEP131, PTPRN2, PKD1L2, LY75-CD302, TLN2, C10orf71, C4orf50, MEGF6, PLXNB2, ANKRD24, TRPA1, IQCN, IGF2R, HRC, LOC400499, ADAMTS14, TAS1R2, ZAN, NPHS1, CYP2A7, IQCE, RP1L1, CMYA5, SPTBN5, KIF16B, DNAH14, TRPM5, FSIP2, HLA-B, CNTNAP3B, TTLL12, SRMS, COL4A4

Column: pbio.3001645.s002.xlsx-AFR_SAS-HGNC
Genes (87): SIPA1L3, FSIP2, SYNE2, LRRFIP1, ALMS1, TRANK1, ATP10A, ZNF217, HRC, SPATA31E1, SIGLEC10, EXD3, KIF16B, APC2, KDM6B, CYP2A7, C4orf50, MUC12, LY75-CD302, MYOM3, USP36, ADAMTS17, KRTAP10-1, MEGF6, ZAN, PTPRQ, CMYA5, MAPT, C10orf71, NWD1, RP1L1, COL6A2, ADAMTS14, IGF2R, CRELD2, TRPM5, TLN2, PCSK5, USH2A, ZNF83, NSD1, FAM186A, GP6, PKD1L2, DEPDC5, CNTNAP3B, NACAD, FBN2, CENPF, MUC20, KMT2B, TPCN2, C1orf167, TRPA1, COL4A4, MUC22, CEP131, DNAH14, MKI67, MAST4, ADGRF4, KRTAP10-10, IQCE, TAS1R2, ANKRD24, GOLGA3, NPHS1, OR10G9, MUC4, TNN, TTLL12, USP17L2, PARP4, HLA-B, PLXNB2, ADCY9, SPTBN5, HEATR1, CNOT12, MUC21, UMODL1, SRMS, CPZ, CELSR1, PTPRN2, ABCA13, IQCN

Column: pbio.3001645.s002.xlsx-SAS_AFR-gene
Genes (65): SCN9A, NEFH, APC2, LOC400499, CENPF, PITRM1, ANKRD11, PRAMEF10, ALPK3, AKAP13, UMODL1, MKI67, EXD3, PKD1L2, FLG2, ZNF83, DNAH14, USP17L2, VWDE, TOGARAM2, AP5Z1, TRPM8, PCDHB8, CMYA5, ALMS1, DEPDC5, PCSK5, IGF2R, TMPRSS9, PCDHB7, ZAN, MYOM3, MUC12, MUC4, MYO15A, PLB1, C10orf71, FLG, SPTBN5, WDFY4, CNOT12, AK9, NPIPB11, C1orf167, SPATA31E1, SYNM, PTPRQ, FMN1, GREB1, EPG5, SCRIB, ALPK2, LILRA4, ANKRD24, SYNE2, POTEF, MUC16, NIN, ATP10A, ADAMTS7, COBL, VWF, CPAMD8, RP1L1, SIPA1L3

Column: pbio.3001645.s002.xlsx-SAS_AFR-HGNC
Genes (65): APC2, FMN1, TRPM8, FLG2, NEFH, MUC12, DNAH14, MUC16, NIN, DEPDC5, LILRA4, PRAMEF10, IGF2R, ALPK3, EPG5, FCGBP, PLB1, EXD3, PCDHB8, WDFY4, NPIPB11, ALMS1, SPTBN5, CENPF, VWDE, C1orf167, PITRM1, CNOT12, FLG, ZNF83, SCRIB, PCSK5, AKAP13, USP17L2, ANKRD24, SIPA1L3, PKD1L2, TMPRSS9, SYNM, C10orf71, SPATA31E1, PTPRQ, UMODL1, SYNE2, MKI67, POTEF, COBL, SCN9A, VWF, ADAMTS7, TOGARAM2, ALPK2, MYO15A, GREB1, MYOM3, PCDHB7, ZAN, ANKRD11, CMYA5, CPAMD8, ATP10A, AP5Z1, MUC4, RP1L1, AK9

Column: pbio.3001645.s002.xlsx-EAS_EUR-gene; pbio.3001645.s002.xlsx-EAS_EUR-HGNC
Genes (40): TSPOAP1, TNXB, PRODH, NLRC5, FMN1, MUC19, COL6A2, MKI67, TACC2, MUC6, ZAN, SIGLEC12, GP6, NEB, ZNF626, WDFY4, HGFAC, MROH7, BRD2, MROH2A, FKBP15, FAT3, PKD1L2, C1orf167, MEGF6, GREB1, RP1L1, LILRB2, UMODL1, PLXNB2, SVEP1, FSIP2, DNAH14, IQCN, MROH2B, SPTBN5, MUC2, PLXNA2, ANKRD11, MUC4

Column: pbio.3001645.s002.xlsx-EUR_EAS-gene; pbio.3001645.s002.xlsx-EUR_EAS-HGNC
Genes (47): SALL3, CFAP54, DNAH14, MROH7, COL6A5, PLEKHG4B, DNHD1, HYDIN, NUP210, CSMD2, MUC4, GREB1, FSIP2, SPTBN5, LILRB2, MYOM3, ADAMTSL1, GRIN3B, SLIT3, CNTNAP3B, USH2A, ATP8B3, C1orf167, MUC19, PITRM1, DST, MUC22, NFASC, PRRC2A, RP1L1, WNK1, FLG2, USP36, IQSEC3, ATAD3A, GAA, ALMS1, GOLGA6L2, LRRFIP1, ZAN, EYS, CENPF, CELSR1, CAPN15, TOGARAM2, CELA3B, PKD1L2

Column: pbio.3001645.s002.xlsx-EAS_SAS-gene; pbio.3001645.s002.xlsx-EAS_SAS-HGNC
Genes (64): BCR, TRPA1, CACNA1A, MKI67, PPP1R15A, CNTNAP3B, HEG1, MYLK, SIGLEC12, CFAP46, CMYA5, MDC1, C10orf71, PKD1L2, CYP2A7, ZAN, AKAP12, COL6A2, NID1, CIROZ, TUBGCP6, LY75-CD302, GP6, WDFY4, SVEP1, MYO18B, TNXB, MAPT, ANKRD11, LILRB2, PDIA2, ANKRD36C, NLRP4, KRTAP10-1, FSIP2, MUC19, MUC4, RP1L1, ZNF83, UMODL1, BRD2, MROH5, WFS1, ANKRD36, DMBT1, USP17L2, CELSR1, MROH2B, NLRC5, SPTBN5, MUC2, MEGF6, FASN, MROH2A, SALL3, HMCN1, HGFAC, ROS1, PTPRH, PRODH, C1orf167, TCHH, COL14A1, POTEI

Column: pbio.3001645.s002.xlsx-SAS_EAS-gene; pbio.3001645.s002.xlsx-SAS_EAS-HGNC
Genes (65): ADGRA1, SPTBN5, TCHH, MUC4, NFASC, ZNF469, MYO15A, PDIA2, SFI1, DNAH14, C1orf167, MKI67, SALL3, VPS13C, USP17L2, CELSR1, AK9, FLG2, PKD1L2, LILRB2, NIN, MYOM3, ZAN, RP1L1, CENPF, DNAH2, WDFY4, ERAP1, MUC16, POTEI, NRAP, FREM2, MUC5B, CMYA5, PRAMEF2, ROS1, MROH5, CFAP46, HMCN1, LILRB3, TG, BCR, WFS1, AKAP13, CEP295, MYO18B, PPP6R2, TTLL3, PARP4, MUC19, CACNA1A, NLRC5, PRG4, COL6A2, STARD9, EYS, C10orf71, AGRN, MOV10L1, SYNM, MACF1, ANKRD11, H6PD, MEGF6, ZNF83

Column: pbio.3001645.s002.xlsx-EUR_SAS-gene
Genes (93): EYS, SCRIB, MUC12, PCDHB8, LRRFIP1, PRRC2A, TULP4, MUC17, TNN, USP36, LMTK1, ARHGEF28, FBN3, IQSEC3, BDP1, AKAP6, SPATA31E1, SYNE2, SVEP1, ZAN, PCDH15, RGS3, KIAA1549, MUC22, ALMS1, CPAMD8, DNAH7, SELENOO, CENPF, MATN2, CROCC2, NYNRIN, LOC400499, PPP1R26, KRTAP10-1, ZFYVE26, URB1, CACNA1I, MROH2B, GREB1, ANKRD30A, NLRP5, GLI2, PITRM1, NSD1, PAPLN, BCAM, GRIN3B, IQCE, LRBA, C1orf167, ITPRID1, MUC5B, IGFN1, ZFPM1, COL9A3, FER1L6, CDAN1, LTBP4, MUC4, DST, PTPRN2, HYDIN, AKAP3, DNHD1, TTC3, PKD1L2, ELP1, PCNX2, ANKRD11, ADAMTS18, COL6A5, KMT2C, SLC9C1, APOB, CNTNAP3B, ADAMTS2, MICALL2, UMODL1, UNC79, AXIN1, IQCN, TACC2, PDIA2, NWD1, FSIP2, HGFAC, MKI67, RP1L1, ADAMTSL3, ATP8B3, ADAMTS16, PLXNB2

Column: pbio.3001645.s002.xlsx-EUR_SAS-HGNC
Genes (93): RP1L1, LRBA, SIGLEC5, APOB, SCRIB, CNTNAP3B, ZFPM1, LTBP4, NWD1, CROCC2, PLXNB2, AXIN1, MATN2, ARHGEF28, GRIN3B, BDP1, TNN, TTC3, SPATA31E1, KMT2C, UMODL1, PITRM1, GLI2, SYNE2, IQSEC3, ADAMTS18, PKD1L2, PPP1R26, MICALL2, LMTK1, MUC5B, FBN3, CACNA1I, C1orf167, CENPF, PRRC2A, COL9A3, HYDIN, KRTAP10-1, PCDH15, NLRP5, ALMS1, PDIA2, PCDHB8, NSD1, SVEP1, AKAP3, CDAN1, GREB1, MUC4, ADAMTS2, COL6A5, UNC79, TACC2, AKAP6, ITPRID1, MUC17, TULP4, HGFAC, PCNX2, DNHD1, NYNRIN, FER1L6, RGS3, FSIP2, MUC22, IQCE, ATP8B3, USP36, ZFYVE26, ADAMTSL3, ADAMTS16, PAPLN, MUC12, SELENOO, LRRFIP1, MKI67, ANKRD11, IQCN, DST, ELP1, ZAN, CPAMD8, URB1, SLC9C1, IGFN1, ANKRD30A, KIAA1549, DNAH7, PTPRN2, BCAM, EYS, MROH2B

Column: pbio.3001645.s002.xlsx-SAS_EUR-gene
Genes (104): PRAMEF2, IGHMBP2, PDGFRB, GRM6, COL9A3, KNDC1, PLEKHH2, AXIN1, GLI3, PLCG2, PRG4, MTTP, HDAC10, MUC16, ADGRA1, LOC400499, GREB1, AHNAK, RGS3, SCRIB, PKHD1L1, ANKRD24, CROCC, EXD3, PDIA2, ZAN, DNAH14, MUC4, DNAH7, PTPRH, MUC17, MROH5, PLB1, ITIH4, HIVEP2, ALMS1, WDR90, ZNF83, PIKFYVE, LMTK1, RP1L1, SPATA31E1, ERAP2, SIGLEC12, GLI2, COL6A2, APOB, NID2, CACNA1I, MKI67, UNC79, RADIL, CPAMD8, IL17RC, SVEP1, CMYA5, SYNE2, PCDHB7, TBC1D2, POTEI, OGFR, PLXNA4, CDHR2, ROS1, DNAH2, IQCN, LAMC3, FMN1, ANKRD11, SNED1, ZNF598, PCNX2, LILRB3, MUC19, PCDHB8, PCSK5, MUC6, RIN3, C10orf71, PLXNB2, NLRC5, DOCK6, FLG2, MYBPC3, TDRD9, TACC3, SYNM, RESF1, PKD1L2, MUC12, ALPK3, WDFY4, TSPOAP1, TOGARAM2, C1orf167, MROH2B, SPATA31A6, NUP153, TTC3, ARHGEF28, MYO7B, PCLO, TACC2, CENPF

Column: pbio.3001645.s002.xlsx-SAS_EUR-HGNC
Genes (103): KNDC1, POTEI, EXD3, IQCN, PCLO, COL9A3, RIN3, PLCG2, WDFY4, LAMC3, ANKRD24, GLI3, HDAC10, ARHGEF28, TOGARAM2, MUC17, APOB, MUC12, MUC6, MTTP, TDRD9, C1orf167, TACC2, COL6A2, TBC1D2, AXIN1, TSPOAP1, MROH5, PCDHB8, TACC3, RGS3, SIGLEC12, PCNX2, CACNA1I, PRG4, PCDHB7, SYNE2, GREB1, WDR90, SPATA31A6, DNAH14, RESF1, PDGFRB, CPAMD8, LMTK1, ALPK3, MYO7B, NID2, PKHD1L1, ZNF598, HIVEP2, OGFR, UNC79, ROS1, ANKRD11, ADGRA1, DNAH2, IL17RC, MKI67, ZAN, GLI2, SNED1, ERAP2, FLG2, PIKFYVE, ITIH4, TTC3, CENPF, PTPRH, PLXNA4, PLXNB2, SCRIB, PDIA2, MUC4, NLRC5, ALMS1, GRM6, MYBPC3, NUP153, AHNAK, SVEP1, CROCC, SYNM, LILRB3, IGHMBP2, MUC16, PKD1L2, RP1L1, DNAH7, CDHR2, ZNF83, PLEKHH2, C10orf71, PCSK5, PRAMEF2, MUC19, SPATA31E1, RADIL, CMYA5, FMN1, DOCK6, MROH2B, PLB1
